Paper: PMC9639142
Source: Rummagene, which extracts columns of genes from supplementary tables. Genes are given as human symbols even where the study used another organism, and not in the table's order.

Column: lupus-2022-000752supp002.xlsx-TableS1-Unnamed_3
Genes (28): AFF3, AK8, APAF1, ATF3, CAV1, DGKB, DPP6, GAL3ST4, GRK5, IKBIP, LTF, MERTK, MMS19, NAXE, NCAPG2, OAS2, OAS3, OSBPL9, PLEK2, PLEKHA4, PRDM1, PRKCA, PRKG1, RBM28, SP6, SPARCL1, THADA, TRDN
